Paper: PMC12455965 (part 4 of 4)
Gene lists read by software from the paper's tables and supplementary files (Rummagene). Names were converted to human gene symbols, whatever the organism studied; row order is not kept.

Column: jvi.00266-25-s0007.xlsx-Scr72vs48-gene_name
Genes (1100): STIP1, OSBPL1A, ZNF106, RANBP2, USP17L20, NFKB1, PRICKLE1, RPL5, DYRK2, ZMYND8, HIP1R, MAN2B1, BPTF, RUSC1, H3C15, BMP1, AIF1L, ITPR1, COPB1, GNPTG, IL10RB, SDC4, HTT, PARP9, ARFRP1, UBE2G2, OGFRL1, TPM1, ETNK1, MYO1E, DIXDC1, SECISBP2L, SPTAN1, COX6B1, KCNJ16, NIPSNAP1, AK5, MRPL21, IFITM1, PRDX6, RPS9, CALHM5, BHLHE40, GSN, TWSG1, MYLK, RPAP3, PTPRF, SNRPD3, NMU, PDGFC, FIGN, GNL3, TMEM135, PARP14, TMEM33, GALM, PRSS23, TPI1, VEPH1, GRB2, USP39, FGB, ITPR3, AHNAK, H1-4, GPR176, SPARC, TNFAIP3, NDFIP1, TGFA, CEP112, CXCL8, DAAM1, GALNT13, SCARB1, ZNF248, MAGED1, CCDC86, SNRPG, KLHL15, PJA2, TFRC, TSEN2, TIMD4, IDS, USP17L27, DSG2, VDR, BMP5, BCL2L1, DENND5B, EDEM1, IRF7, PLXNA1, ELK1, SAP18, ANGPTL4, ABCF3, NT5DC2, UCHL1, HNRNPH3, SERPINF2, TNIP1, ARCN1, IDH3B, GGT1, KCNMA1, HRNR, PTK7, RPS6, CLIP2, JADE1, NME1, ZIC1, PARP12, ATP1B3, SCLT1, LRP1, DNAJB4, VIM, CARD10, NT5C2, TSPAN2, DDX6, SYNPO2, ENG, ADGRG1, APOE, SORBS2, ITGB2, IVNS1ABP, EMC7, TFCP2, H2AC8, COX6C, GPX4, ACTL6A, SEMA3C, PDCD4, CDC42EP3, TTI2, APOBEC3C, KATNAL1, OXR1, HMGN1, IDH2, MAP2K6, HMCES, POMP, PLXNB2, ARHGEF5, CASP8, RBL2, ANTXR2, PVR, APOC1, CERS6, TTC3, TCEAL8, LGALS3, LHPP, PHLDB1, KLHDC7B, NKAP, PSMA4, UCP2, PISD, AK4, ZBTB40, HMOX2, NDUFC2-KCTD14, TGFBI, CXXC5, ZNF598, C3, NRBP1, P4HA2, TENM2, ARSG, BCL2, UMAD1, PLEKHB2, AZIN1, NUDT21, STARD4, RASSF7, ENO1, NOP53, RAB5IF, GORASP2, GAL3ST1, PHB1, DNAJC3, CRIM1, HELZ2, XIAP, CNST, NRG1, ESRRG, UBB, STK25, RPRD2, SPRING1, SERF2, CACNA1S, MGLL, CDK18, IFIH1, PSMB2, CD24, FSIP1, CCNH, OSTN, MYOM2, CILP, CELSR3, SWI5, AFF1, COL18A1, QPRT, TUFT1, H1-5, FBXO17, RCAN1, SEC24D, OR51E2, PTPRM, TBC1D9, GFRA1, CAMSAP2, CHMP1B, PPP1R13L, SUGT1, JAKMIP3, PCF11, ASPH, RPS27L, OSMR, RAB38, MTPN, MTHFD1, KANK1, CD109, PCYT2, LIMS1, STRAP, IGFN1, KLC2, PSMC4, COPE, KIF12, APOL1, ASPM, JMJD6, SHMT2, ROCK2, OSTF1, DDX18, ARL4C, C2CD3, TOX4, TRIP10, PDXK, RAB14, SYNPO, SHTN1, VPS13B, LRRFIP2, GYG1, ZBTB12, CHAF1A, XRCC6, PLK2, ADAMTSL4, ARHGEF28, H1-2, MEX3A, USP17L5, AP3M1, GHITM, RNF150, NECTIN2, NR2F2, PLP2, CDH16, NF2, WDR36, PRPF8, TEP1, TMEM59L, FTL, MYADM, ALDOA, MPI, KIRREL1, HSPE1-MOB4, LAMA3, DYRK3, L2HGDH, PAF1, BLOC1S6, LDHA, FANCD2, SNX2, MRFAP1, ANXA3, L1CAM, INTS10, BMS1, SYNE2, LRRC49, NCAM2, C1S, CNN2, MAGED2, LGMN, CREB5, HSF2, RACK1, DUSP7, TRO, DTX3L, CDK13, UGT2B7, EEF1A1, BEST1, PDE6B, FKBP14, HYPK, CHMP2B, RPUSD3, ELK3, OPTN, FKBP4, DAPK1, AHSA1, ETV5, ZBTB10, FOXP4, H3C3, PSMC1, H3C8, SPAST, ATP11C, HELLS, RAB2A, TCP1, CWC22, COL4A2, NBR1, MOXD1, H2AC18, H3C14, CEP55, PIR, EIF5, SLC7A11, RPL10, ATP6V1E1, SEMA5A, OR2AT4, PIM1, RPF2, USP17L11, DDX46, SVIL, STOM, H2AC20, PREX2, LEO1, ARF4, RNASET2, LAGE3, P3H2, SASH1, PLOD2, NDRG1, FGF5, NRDC, CTIF, RPL22L1, INTS2, ZFTRAF1, PDS5A, MPLKIP, ARF1, NABP1, MAD1L1, CCT4, IFI44, PARD6B, EDEM3, NQO1, CNN3, MYC, USP17L30, ALDH7A1, ALDH1L2, SNX33, GNG5, SLC2A1, CBS, ATP10A, EFEMP2, ACAP2, SLFN5, TOP1, RIPOR1, MRC2, DDX52, GLIS3, TRIM27, UFM1, MTMR4, RNF213, LLGL2, LOXL2, IFI44L, ALG3, SYNE1, BCAM, OSGIN1, HSP90AA1, RGS5, RASAL2, COL7A1, TSPYL2, USP17L13, CXCL1, GKAP1, GSR, COL6A1, PDCD6IP, SMIM30, RPS5, SF3B3, GPNMB, PDZK1, LSS, TRIM37, ZDHHC11, RPL23A, MYL6B, RELB, KLHDC10, CYP1B1, TP53INP2, SVIP, TRIM14, NOL11, NR4A3, H2AC6, MYL12B, UBE2A, SEPTIN8, CPSF4, ITGB3, KIF15, UHMK1, LRRC58, BBS1, UBD, CD81, DAB2, GOLGA8B, KDM6B, SH3BP2, CLCF1, LOX, RASL10B, NMNAT2, GBF1, PTPRS, GPI, COL4A1, IK, FGFR3, RPS19BP1, LIPH, CAV2, TNFAIP2, RAB9A, AKR1B1, ERICH1, MYBL2, SF3B6, SPRY4, USP17L22, SNX25, EEF1G, DNHD1, MYCBP2, SPATS2L, EIF4E, DNAJB13, DNM1, ARHGAP18, DYNLRB1, RALBP1, FZD1, MAPK6, DNM2, AHNAK2, RPL3, LRRFIP1, MAMLD1, CCN1, OAS2, RPS6KA2, RPS3, ITGB4, ANKRD33B, ZC3H7B, DHCR24, SLC39A13, RAB13, ZNF33B, NDUFC2, SSR1, GET1-SH3BGR, TMEM178B, EIF6, NCAPG2, CGNL1, MFAP1, TINAGL1, RAB1A, ZMAT3, LTO1, NGF, H6PD, THBS1, SLC25A6, ZNF468, NEU1, GABBR1, HS2ST1, FOXM1, DTX4, ERCC5, RBM22, UACA, WSB1, NDEL1, DHFR, PDLIM5, GLS, CADM4, CABP7, PRRC1, SURF4, SNTB1, RBM18, NADSYN1, RUNX3, B3GALT5, HLTF, SAFB2, CENPU, TXNRD1, PAWR, RBM14-RBM4, ZNF622, CIAO2A, SLC39A10, SERP1, C4A, FBXO28, DPP4, NBDY, GOLGA5, SGTB, PDE1B, ABCB1, ACBD3, RAB42, TGFB3, SLC25A32, H2AC19, MAP7D1, EEF2, TEX15, ZNF527, DNAJC14, GNPNAT1, PANK3, EPS8L2, CALU, DYNC2H1, EHD2, SCNN1A, AIFM1, CELSR1, GSE1, CCPG1, DOCK11, HYOU1, DLG5, TCEAL9, ZNF25, SLC1A4, CLGN, PKP4, GTF2A1, BIVM, RPL31, ATP6V1A, BUD31, SRD5A1, WWTR1, PGF, DYRK1A, PLEKHG4B, CAV1, SMARCD2, MTMR11, PPFIA4, RCN2, SHANK2, ITM2B, VBP1, LRRC59, ARHGAP39, BCAS3, RARS1, DDI2, PRPF40B, ME3, SLC2A4RG, IGDCC4, LTBP3, SQOR, C1orf198, PREPL, SCD, MIER2, F2RL2, STEEP1, ADAMTS12, PEA15, CYCS, TK1, ODR4, OAS1, UGT2A3, PIEZO1, DDX42, NPIPA1, QRICH2, HAVCR1, PLCB4, SNRPA, PPP2R1B, SKP1, LRIF1, H2AJ, SKIC3, CMIP, GCNA, GNPDA1, FTH1, KLF8, NIPAL3, IL34, ARHGAP1, LAMB1, LAS1L, EPB41L4B, THRB, ELF3, CYTH1, CHMP5, COPB2, MEGF6, RPS26, OGT, BUD23, SORBS3, SCMH1, WWC2, FLNC, FRAS1, NRCAM, KDELR2, SERPINE1, SLTM, HSPB1, SLCO2B1, GDF15, TBC1D12, PRMT5, GLIS2, GXYLT1, STC2, DHRS3, ACTG1, TACC2, EIF3L, MFAP3L, TSNAXIP1, B4GALT3, CLPB, PABPC1, MAPKAPK5, CNGA3, TPCN1, LAMC2, POMK, FKBP10, RTL8A, NRBP2, FJX1, KDM7A, PPP1R3D, NACA, HEY1, LRP2, CMPK1, EFNA5, COL6A2, DCAF13, SNAP23, CRTAP, USP17L28, KLF6, NRP2, PFKFB3, HNRNPA1, PCK2, RHEX, CCDC134, YPEL2, DCDC2, ITGAV, RMND5A, KLHL7, UBN2, TIMP1, NDST1, RNF11, VCAN, PCDH7, RPL14, FOLR1, PSMB7, SSC4D, FHL3, UQCC6, PATJ, P4HA1, NUAK1, SEC23A, FAM186B, COG6, TMEM44, CLDND1, NAE1, SKA2, GAPDH, IRS1, ESRP1, APOL2, RAB3IP, EPB41L1, HNF1B, UNC5A, RILPL1, LIMA1, GRAMD1A, THAP12, WASHC2A, KRT86, FN1, WDR17, PPP2R3A, CD70, RAB19, BTG2, BNIP3, NDUFA6, PRELID3A, PPAT, GMNN, PAIP1, MGST1, OAS3, PDK1, DGKG, KRT83, FAM20B, KNL1, TSPAN1, LEFTY1, ADCK1, JUP, VPS51, MYO9B, MMP24, RAB30, C1QBP, PSMD3, INTS8, SELENOI, CDC42EP1, RNF144B, ANTXR1, ISG20, APBB2, PKMYT1, POLD2, PRKACA, CD74, CYP24A1, RUFY2, FNDC3A, KLF5, COL27A1, CRYL1, CDC50A, SAFB, NSD3, POLR2K, PKM, RRAD, ADGRA3, PCDH15, HIPK1, GUCY1A2, TALDO1, ACTN4, PTPRD, DSC1, GPAM, EIF4A3, NEDD4, FSTL3, TPM2, PEX3, VAV2, IFNAR2, NFYA, SBDS, EML6, PLSCR1, NFKB2, SLC16A3, WIPI1, JAK1, CACYBP, IRF9, INO80, MACROD2, SEC11C, SCAI, SNX5, PLTP, NBEAL1, ZNF711, IGFBP3, PDHA1, GFPT1, SH3BP4, IGF2BP2, MXI1, BICDL2, DAZAP2, SHB, CDS1, CIAO2B, TTLL13, ICAM1, CBX6, PIKFYVE, HSP90B1, TNKS, TSNAX, RAB11FIP1, PCDH9, UBC, CFAP20, INHBA, INF2, NAP1L1, ANKRD1, FBN2, NGRN, MTCL1, SAMD9L, MRPL18, NDUFB2, HNRNPH2, USP17L29, TTC1, FAU, GOLGA8A, LIN7C, SLC19A1, GALNT14, PLD1, SP1, CCDC97, CFB, RPL12, KCNK2, OR2I1, STK26, CX3CL1, FKBP1A, EFNB2, TTC17, CFLAR, GLTP, USP17L21, FRMD6, MKI67, HSPE1, PFKL, ALS2, ANXA4, SRP14, KRT81, MMP16, IRAK2, RAPGEF2, SPTLC2, TXNDC5, PPP1R3B, HMGB2, MPHOSPH6, HSPD1, BICC1, STX12, BRMS1, NNMT, PRKCSH, ZDHHC11B, PLXNB1, CEP170B, SRC, STAT1, MSS51, ADAMTSL3, ATP7A, DDX24, AGRN, PDZK1IP1, SHFL, NUCB1, CAPG, BAMBI, STRN, RPL10A, NOLC1, ZMAT5, TRPS1, CHORDC1, G3BP2, PLIN2, GPATCH11, MPRIP, PFDN2, RRN3, ZFYVE26, TRIM5, IL18, MLEC, ODC1, ZNF746, ATIC, MRPS22, HSPA13, SH2D3A, IMPA2, PCBP2, POGLUT2, NUAK2, ARHGEF2, WBP2, SRSF6, CHCHD2, POLR3K, MANF, ZBTB20, LAMA5, RAB6B, JPT2, PSMC2, DSP, NLRC5, RIGI, CLU, RO60, LTBP4, MDH1, ARHGEF10L, DKK3, ANAPC11, TBC1D8, SEMA6A, SLC17A3, HSPA5, KCNJ3, KIFC3, EPAS1, PBDC1, MAN2A1, AJUBA, P4HA3, H4C11, RPS4X, IER3IP1, ERN1, STARD3NL, HECTD1, CCN2, FGD6, ASCC1, KIF1C, DGKZ, PSMD14, PTPDC1, TSFM, IGFBP7, SYNGR2, TTN, ETS1, TMEM132A, TNPO1, ZP3, RAB21, ZFHX3, MSRB1, SCHIP1, EFHB, ARGLU1, ZFP36, PLEKHA8, UNC13D, RFTN1, CLCN3, WWC1, MZT2A, EGFR, GM2A, LMCD1, LY6E, PSMC5, CCT6A, MAP2K1, NUPR1, SIRT1, SP100, COPS5, SCAND1, ALPK2, MYO1C, MRPL24, KLHDC7A, EPSTI1, SSH3, ARPC4-TTLL3, ZNF148, STK17A, BIVM-ERCC5, UQCRQ, STYK1, COPA, HKDC1, YWHAG, CPEB3, MAP7D3, SHISA9, GOLIM4, ABTB2, NOL7, SDHA, IDH1, DNAJB11, SEPTIN9, EEF1A2, SPP1, ABHD10, ERGIC1, COL12A1, PPME1, LRATD2, ASXL2, SEC13, MCCC2, PFKP, CCNI, SOD2, IFI6, FAM217B, TRIOBP, PTPN12, ABHD2, CHD3, DPYSL2

Column: jvi.00266-25-s0007.xlsx-KD72vs48-Unnamed_0; jvi.00266-25-s0007.xlsx-KD72vs48-gene_name
Genes (438): BMP4, WWC3, GFRA1, EREG, PLAU, JADE1, PARD6B, ALOX5AP, POGLUT2, QPRT, CAPG, PLOD2, H2AC19, CHKA, MAP1LC3C, NPY1R, CTSS, OAS2, CLIC1, OR2I1, RPS6KA3, SLC39A10, GNA11, TAGLN2, BEST1, TRIM14, SIPA1L2, CAMSAP3, HSPE1, DCDC2, KRABD3, EPS15, CTTNBP2NL, RND3, EMP3, NEBL, MLKL, PLXNA1, TGFBR2, LRATD2, MICAL2, H1-10, P4HA3, SYNPO, TIMP1, CYTH3, NUTM2A, PIM1, PHLDA1, ARHGAP28, RALA, AMIGO2, CITED2, ADGRG1, ITGA4, MYEF2, ZNF587, PDE2A, TACC2, PLAUR, MIDEAS, DOCK11, LAT, THRB, IFIT2, OAS3, ADGRG6, RIGI, CRY1, USP36, ZFHX4, HMGB3, IFI44, ADAM19, MAPKAP1, STRN4, MKI67, SH3BGRL3, KLHL21, SAMD9L, GBP1, RNF41, PNKD, SLC1A3, PDP1, PTPN12, FGFRL1, SLC7A1, ASPH, FRAS1, CYP1B1, MTSS2, UQCC6, DDX60L, IFITM3, COL12A1, RAB40B, MMP1, CCN2, BIRC3, SHROOM3, OAS1, HS6ST1, TKT, AMOTL2, NEDD4, CDH16, RAB13, GALNT14, MMP24, KIF26B, ITGA3, H1-5, ISG15, KCNMA1, PCK1, ZNF282, C1S, P3R3URF-PIK3R3, LEPROT, PLAGL2, C19orf53, PLK1, H2AC21, SLC44A1, ITPR1, TBC1D12, MGAT4C, DTX3L, S100A16, NDST1, PDXK, PIK3R3, FGB, SEMA5A, SLC25A25, MAGI1, HERC6, NUAK1, TUFT1, TRIM5, TRIM22, FRMD4A, SAMD9, IFIT3, KLC2, NT5E, PPL, SERPINE1, EFNA5, EXOSC6, ZC3HAV1, IFI35, CDS1, EGLN2, CRIM1, PLXNB1, SEPTIN8, PALLD, H1-2, FER, BIRC5, BCL2, EVA1A, AIF1L, H2AC18, NUP210, ADAMTSL4, SNAPC1, EPHA5, SCARB2, IFIH1, ELF3, RAB8B, GSE1, ACTN4, NECTIN2, TBC1D9, SBF1, TEX2, LMCD1, NRXN3, CD24, NUAK2, COL1A1, GLDC, DTX4, ERBB2, HLA-C, AFF1, SLCO4A1, CCDC146, SAMHD1, SLC6A15, IGFN1, COXFA4L3, BRD1, PLCD4, PLSCR1, CFB, LLGL2, RGS5, SEMA4F, FHIP1A, UAP1, CD82, SP100, TXNIP, KIF23, SLC38A12, SERTAD4, IFI6, COL6A1, GIPC1, MSN, H3C14, ANKRD33B, GLS, NHSL3, C2CD3, GLIS3, FN1, FTH1, PAWR, KANK1, NRP2, UBE2L6, TEAD1, SKP2, COL6A2, CD68, LXN, MLLT1, ERGIC1, TPX2, ADGRF4, PARP9, INHBA, PATJ, IBTK, XAF1, CLCN7, MILR1, WTIP, MEGF6, IFI30, SLFN5, CCPG1, LY6E, FBXW4, MSRB3, SP110, LAP3, UGT2A3, SH3BP4, GBX2, ERP29, ENO3, STARD4, LEFTY1, CEBPD, RCAN1, IFI44L, TBC1D8, SEMA3E, CDCP1, EGFR, ENG, GREB1L, BIVM, PPME1, CELSR2, BRWD3, CDC42EP1, IRS2, VLDLR, ANPEP, H3C15, TMPO, TPRN, VCAM1, ALPK2, HNRNPAB, IQSEC1, C1orf198, EPSTI1, SKA2, PDZK1, TNFSF10, PLP2, SPP1, KRT81, ALDH1A1, FABP5, IFIT1, BMS1, RHOBTB3, PRKCA, FOXC1, UPK2, ABCB1, HELZ2, GOT1, MCM5, THBS1, TNS3, LIMCH1, IVNS1ABP, PCGF5, CGN, ATP13A3, STK17B, CD44, OBSL1, IFITM1, CLU, RUSC2, NRARP, CD47, PKP2, TANC2, IDH2, DAG1, PODNL1, ARHGEF2, DIDO1, SLC39A6, PLEKHG3, UBE2S, HMGN2, STX11, LRRC75B, RAB11FIP1, CYTH1, BAIAP2, TSR2, CALM1, RRAD, PLXDC2, IL31RA, AJUBA, CCN1, DTNB, COL4A1, TMEM47, SUCLG1, OGDHL, PLCXD1, COL4A6, PEAK1, H4C3, H2AC7, IFI16, IMMT, PLEKHA2, CASKIN2, RAB15, H1-4, PHLDB1, KLF16, BRPF3, DAP, PSME2, PTPRG, B2M, ITGA1, H2AC8, PLCE1, TNNC1, ANTXR1, RHEX, SEMA3C, INSIG1, ANKRD1, RNF213, KRT18, MAP2K6, MX2, LAMC2, NRG1, H2BC12, TLCD4, H3C2, DNAH11, RHBDF2, IFI27, CEMIP2, SYNE2, PLAC8, CTIF, ARHGEF17, EIF2AK2, EFNB2, PARP14, FSIP1, SNX30, SHISA9, ABHD4, IFFO2, TNC, PDE6B, GGT6, EPHX1, COL4A2, NNMT, G0S2, WWC2, SLC4A2, HKDC1, APOL6, SNAI1, ABLIM1, SDC2, KRT86, DAPK1, HLA-B, IL7R, ELFN1, IL32, PKP4, STX16, SERPINE2, ZBTB44, SRSF6, DDX60, ADAMTS6, GLIS2, GLIPR1, ARHGAP23, PXDC1, ZNF777, BST2, KLF8, C1R, ZNF358, H2BC5, CRP, DNAJC6
